Paper: PMC6022714
Source: Rummagene, which extracts columns of genes from supplementary tables. Genes are given as human symbols even where the study used another organism, and not in the table's order.

Column: 40478_2018_553_MOESM4_ESM.xlsx-DIPG_vs_Cortex-Gene_Name
Caption: all samples, there were 330 differentially expressed genes between DIPG and control (176 up, 15**4**)  Table S2. Significant differentially expressed genes between normal cortical microglia, DIPG-associated macrophages, and aGBM-associated macrophages. (XLSX 75 kb)
Genes (302): ACTN4, ADAM28, ADGRG1, ADM, AIDA, ALDH2, ANKRD37, ANKRD44, ANPEP, ANXA1, ANXA2, APBB1IP, APOC1, APOE, APPL2, ARHGAP12, ARHGAP18, ARL4C, ASAP1, ATF3, ATF6, ATM, ATP10D, ATP1B3, ATP5F1A, ATP8B4, BCLAF1, BHLHE40, BHLHE41, BRD10, BROX, BTAF1, BTG1, C5AR1, C6orf62, CD300E, CD44, CD55, CD72, CD74, CD9, CDCP1, CDK2AP1, CHCHD7, CHD1L, CHD9, CIMAP1B, CLEC5A, COQ2, CPM, CREM, CSE1L, CTSD, CXCR4, DCTN4, DEDD2, DHRS9, DIAPH2, DISP1, DMTF1, DNAJC13, DOCK11, DOCK2, DOCK8, DSE, DUSP1, DUSP10, EIF4G3, EML4, ENG, ENO2, ENTPD1, EPB41, ERGIC1, ERRFI1, EXOSC10, FAM149A, FAM177B, FBXL14, FCGR1A, FCGR2C, FGR, FLNA, FN1, FNBP4, FOSL2, FPR3, FTL, FXYD5, G0S2, GABARAPL1, GADD45B, GBP2, GNA13, GNL3, GOLGA4, GPNMB, GPR137B, GPR34, GPX3, GPX4, GRINA, GRN, GSTM2, GSTM4, GTF3A, GUK1, H2AC16, H2BC21, HBEGF, HLA-A, HLA-B, HLA-DPA1, HLA-DQA1, HLA-DRA, HLA-DRB1, HMOX1, HPGDS, HSP90AA1, HSPA1A, HSPA6, HSPB1, HTRA1, IFI16, IFI27, IFI30, IFI6, IFITM3, IFNGR1, IGSF10, IL6ST, INTS10, IPCEF1, IQGAP1, IRAG2, ISG15, ITPR2, JUND, KYNU, LGALS1, LILRB2, LILRB3, LITAF, LMO2, LPAR6, LPCAT2, LPL, LRRK1, LTA4H, LUC7L3, LYZ, MAFB, MARCHF7, MBOAT7, MCF2L, ME2, MEF2C, MEF2D, METRNL, MFF, MGST2, MIS18BP1, MITD1, MKNK1, MLLT10, MS4A4A, MS4A6A, MSN, MSR1, MT1X, MT2A, MXD1, MYCBP2, NAIP, NAMPT, NAV3, NDRG1, NDUFV3, NEMF, NOP53, NR4A1, NR4A2, NRIP1, NUPR1, OFD1, P2RY12, P2RY13, PADI2, PCF11, PER1, PFKL, PILRA, PIP5K1A, PKM, PLAUR, PLD3, PLEKHG2, PLIN2, PLOD1, PLP2, PLXND1, PMP22, PNISR, POLR3K, PPDPF, PPIF, PRP4K, PSAP, PSMA3, PTK2B, PTMS, PTP4A1, RAB12, RAB20, RABGGTB, RASD1, RB1, RELCH, RNASE1, RNPC3, RTTN, S100A10, S100A4, S100A6, SCARB2, SCD, SDC2, SDCBP, SERPINF1, SH3BGRL3, SHTN1, SIPA1L1, SIPA1L2, SLC11A1, SLC15A3, SLC16A10, SLC17A9, SLC1A3, SLC2A1, SLC2A3, SLC2A5, SLC43A3, SLC7A5, SLC9A9, SNRPA1, SOD2, SON, SPATA13, SPTLC2, SQSTM1, SRGAP2, SRGAP2B, ST6GAL1, STAMBPL1, STX4, SULF2, SYNGR2, SYTL3, TAB2, TANC2, TCEAL9, TENT5A, TESK1, TGFBI, TIMP1, TLN2, TLR1, TLR10, TLR4, TLR5, TLR6, TLR7, TMIGD3, TOM1, TPD52L2, TRIM22, TSPO, TSPYL2, TTC17, TTYH3, TYROBP, UBC, UPP1, USP24, VCAN, VEGFA, VIM, VPS13C, WASHC4, WDFY3, XBP1, YPEL3, YTHDC2, ZDHHC6, ZFAND2A, ZFP36, ZMAT1, ZMIZ1, ZNF280D, ZNF331, ZRANB2, ZYX

Column: 40478_2018_553_MOESM4_ESM.xlsx-DIPG_vs_GBM-Gene_Name
Genes (137): ALDOA, ANKRD37, ARAP1, ARRDC3, ATF3, ATN1, ATP5IF1, ATP6V0B, AUP1, BTF3L4, CCL3, CCL4, CCL5, CCNH, CCNL1, CCRL2, CD69, CD83, CDC123, CDK16, CDKN1B, CDV3, CH25H, CLEC7A, COLEC12, CTSH, CXCL2, CXCL8, DDIT4, DDX18, DEDD2, DUSP6, EGR1, EGR2, EGR3, EREG, ETF1, FBXL14, FILIP1L, FMNL3, FOS, FOSB, GBP2, GPCPD1, GPR183, GPX4, HBEGF, HILPDA, HSPA2, HSPB1, ICAM1, IDS, IFITM2, IFITM3, IL1A, IL1B, IL1RN, IL6, IRF7, KLF4, KLF6, LIMS1, MAST3, MAT2A, MBOAT7, MCL1, MDM2, ME2, MKI67, MPEG1, NABP1, NAIP, NAMPT, NARF, NDUFS8, NEDD9, NELFCD, NFE2L2, NFKB1, NFKBIA, NFKBIZ, NLRP3, NR4A2, NR4A3, OLR1, ORC4, PELI1, PFKL, PIAS1, PLCG2, PLEK, PLOD1, PPDPF, PPP1R15B, PSMA3, PTGS2, RANBP2, RASD1, RASGEF1B, RCC2, RGCC, RNASE1, RNF19B, RPA2, RPL18A, RPL29, RPL36, RPS15, RPS19, RTL8C, SELENOK, SELPLG, SERPINB1, SFPQ, SKIL, SLC17A9, SRSF5, SYAP1, SYNGR2, TAGAP, TFRC, TMEM165, TMEM52B, TMEM88, TNFAIP3, TPI1, TRIB1, TSPO, TYROBP, UBA1, USF2, WTAP, YPEL3, YPEL5, YWHAZ, ZFAND5, ZNF331

Column: 40478_2018_553_MOESM4_ESM.xlsx-Cortex_vs_GBM-Gene_Name
Genes (184): ABCA1, ADGRG1, ADRB2, AHR, ANXA1, ANXA2, APOA2, ARHGAP18, ASAP1, ATF3, ATP10D, ATP1B3, BAG3, BCL2A1, BHLHE40, BHLHE41, BTG1, BTG2, C5AR1, CCL2, CCL20, CCL3, CCL4, CCRL2, CD163, CD300E, CD44, CD55, CD69, CD74, CD83, CD9, CHCHD7, CHMP1B, CLEC5A, COLEC12, CPM, CSF1R, CTNNB1, CTSD, CTSL, CXCL2, CXCL8, CXCR4, DAB2, DIAPH2, DISP1, DUSP1, EGR2, EGR3, ELL2, EREG, ERRFI1, F13A1, FCGR2C, FILIP1L, FN1, FNDC3B, FOS, FOSB, FOSL2, FPR3, G0S2, GABARAPL1, GBP2, GNA13, GOLIM4, GPNMB, GPX3, H2BC21, HAMP, HBEGF, HIF1A, HLA-A, HLA-DQA1, HLA-DQB1, HLA-DRA, HLA-DRB1, HMOX1, HSPH1, IBSP, ICAM1, IER2, IFI30, IL1A, IL1B, IL1RN, IL6, IL6ST, IPCEF1, IQGAP1, ITPR2, IVNS1ABP, JUN, JUNB, JUND, KAT2A, KLF4, KLF6, KYNU, LCP2, LGALS1, LIMS1, LITAF, LPAR5, LPAR6, LYZ, MAF, MAST3, MCF2L, MCL1, MKI67, MLXIPL, MMP19, MPP1, MS4A6A, MS4A7, MSR1, MT2A, MXD1, NAMPT, NDRG1, NDUFS2, NEDD9, NELFCD, NFIL3, NFKBIA, NFKBID, NFKBIZ, NR4A1, NR4A2, NR4A3, NUPR1, OLR1, PLAUR, PLEK, PLIN2, PMP22, POLR3K, PPIF, PRDM1, PTGS2, PTP4A1, RANBP2, RASGEF1B, RASGEF1C, RGCC, S100A10, S100A6, SALL1, SDC3, SDCBP, SELPLG, SERPINE1, SGK1, SGPL1, SLC16A10, SLC2A3, SLC43A3, SOD2, SYAP1, TAGAP, TAMALIN, TFRC, TGFBI, THBD, THBS1, TIMP1, TLN2, TLR10, TMEM52B, TMEM88, TNFAIP3, TREM1, TUBA1C, UPP1, VEGFA, VIM, VMP1, YPEL5, YWHAZ, ZFAND5, ZFP36, ZNF331
